Paper: PMC4830546
Source: Rummagene, which extracts columns of genes from supplementary tables. Genes are given as human symbols even where the study used another organism, and not in the table's order.

Column: pone.0153425.s004.xlsx-Sheet1-Unnamed_1
Caption: with the relative p values and fold changes can be found in S1 and **S2**  Differentially expressed genes found in clinical animals versus controls (CvsCtrl) by the microarray analysis.FC = fold change. Common DEGs between preclinical and clinical animals are highlighted in bold.(XLSX)  Click here for additional data file
Genes (157): LGR4 DLC1 BATF GATA2 LAMP3 CCL3 MAPK6 CD14 HEPACAM2 AQP9 ADGRE1 CD22 HP GNLY SLC1A5 BCL11A CCL5 TRMT10B SCD ELL3 PRF1 ZNF608 NEB CRYBB1 CXCL10 IFI44 CSKMT TFDP2 IPCEF1 HLA-DOA IFIT5 BANK1 TRIM2 PLEKHH1 GPT2 RYR3 JAKMIP1 PNISR PXDC1 SORD NKG7 DYNC2H1 APOBEC3A CD83 CD5 CLEC4E HPS4 UNG PRSS23 ATXN3 CXXC5 ZDHHC14 CIITA TPPP KLF11 CD180 NDUFS3 CAMK2N1 NELL2 KCNN4 POLD2 BHLHE40 USP18 GNB4 MS4A1 MYBPH CD79A CDKN1A PDCD1LG2 TNFRSF21 RFX5 POU2AF1 TMEM64 SPECC1 SIGLEC10 CAMK1D EAF2 WDFY4 MYL11 LMO2 SEL1L3 BAZ2B RIGI ATP13A3 MAD2L1 LDAF1 MRM2 P2RY10 DYSF SLC11A1 VSIG10 BRAF KLHL8 PRMT2 ZBTB32 NRG1 SCARB1 MAP10 ALKBH4 IFI27 GPX7 ARHGAP24 VCAN RBM5 CD72 CCL4 CEBPD BPHL TRIB2 FAM43A BCAT2 TGFB2 ARMC12 ARHGEF3 BST2 ALPK1 HLA-DOB COBLL1 KCNK17 INSR CRIM1 FOXP4 IL1R2 HABP4 SLC28A3 CXCL8 CERS4 FCN1 DSTN MTBP ATP6V0A4 HMGA1 HSPB8 SPIB BACH2 BPI CXCR6 ZNF462 CD40LG LRRC70 GPR27 CD79B CD40 TPK1 RPE TMEM35B CASP3 LBH TP53I13 FCER1A S100A13 NAV3 IL1RAP ANKFY1 IFIT2 CXCR5 PDK4

Column: pone.0153425.s005.xlsx-Sheet1-Unnamed_3
Caption: significant. The list of the most relevant enriched probe sets can be found in **S3 Table**  Functional classification of differentially expressed genes found in blood of clinical versus preclinical animals.The gene enrichment analysis was performed using DAVID bioinformatics tool 6.7 (NIAID/NIH, USA). Only genes with a known GO are represented in the list. The DEGs which fell in more than one category for simplicity are presented under a single functional heading. FC and P values refer to the microarray analysis.(XLSX)  Click here for additional data file
Genes (32): BPI GK SCARB1 MAOA ANKH HMOX1 UBA7 STAT2 CXCR5 UBE2L6 FCN1 STAT3 CDKN1A FCER1G STRBP TNFSF13B PTAFR DEFB4A ISG15 HLA-DOA CD83 CXCL2 MGST1 HLA-DOB CIITA CCL16 RFX5 CASP3 GNG7 CXCL3 LCAT CD40

Column: pone.0153425.s006.xlsx-Sheet1-GeneSymbol
Caption: H-type and the 4 L-type infected animals was carried out in preliminary analyses (see **S4 Table**)  List of DEGs found in HvsL statistical comparison.FC = fold change.(XLSX)  Click here for additional data file
Genes (33): ENPP4 TFDP2 CDKN1A USP7 PKM DUSP1 ID3 NFIL3 CSKMT SYT4 PTPRC RBPMS GCA TRD CEBPB CXCL8 SOCS1 RHOB TGM3 BACH2 GPD2 HLA-DQA1 TFF2 GBP5 CD40LG NBEAL2 INSR FDFT1 MS4A8 SLCO3A1 ACADSB EYA3 SPINT2

Column: pone.0153425.s003.xlsx-Sheet1-Unnamed_1
Caption: set lists with the relative p values and fold changes can be found in **S1**  Differentially expressed genes found in preclinical animals versus controls (PvsCtrl) by the microarray analysis.FC = fold change. Common DEGs between preclinical and clinical animals are highlighted in bold.(XLSX)  Click here for additional data file
Genes (84): BDP1 ELAPOR2 ST8SIA4 KDM6A FBN1 HOPX MTBP KLF11 GPR35 CD40LG SEL1L3 LRRC70 HSPB8 B4GALT5 IPCEF1 ZNF470 NAA25 NELL2 CD68 USP7 NKG7 CAMSAP1 BAX HPS3 ZNF462 ENPP1 OGN OSBPL6 RASAL2 BACH2 IRF1 GNLY NEB CCL4 PLEKHH1 CA2 PYGM HYCC2 GNB4 STAT3 NUP37 ARHGEF2 TM2D3 MT2A COL18A1 LST1 DYNC1LI2 KCTD1 CD163L1 SDSL PRSS23 ZNF184 BHLHE40 SMARCA1 SHOC2 RP2 MAD2L1 LYN ATP6V0A4 IGSF6 SDS CXCR6 WARS1 DECR1 SNRNP35 MYO5C TLE1 BLK ASIP RERE CSKMT ENAH ALKBH4 ZNF24 PDE4DIP NHLRC2 RYR3 FOXP1 BATF DEPDC5 FOS EVI2B SOCS1 ANG
